Paper: PMC7013744
Source: Rummagene, which extracts columns of genes from supplementary tables. Genes are given as human symbols even where the study used another organism, and not in the table's order.

Column: sensors-20-00432.nxml--Feature_Number
Caption: work to extract and compute seven sets of the feature that are represented in **Table 2**  Histogram feature setsF1F2F3F4F5F6F7
Genes (5): F7 F5 ATP5PF F3 F2
